Paper: PMC10958404
Gene lists read by software from the paper's tables and supplementary files (Rummagene). Names were converted to human gene symbols, whatever the organism studied; row order is not kept.

Column: JCMM-28-e18212.nxml-TABLE_1-Gene
Genes (12): ALOX12, ALOX15, ALOX5, ALOXE3, ATF3, ATF4, CHAC1, GAPDH, GPX4, NFE2L2, SAT1, TP53
